Paper: PMC12394177
Gene lists read by software from the paper's tables and supplementary files (Rummagene). Names were converted to human gene symbols, whatever the organism studied; row order is not kept.

Column: Table2.xlsx-Sheet1-Oxgr1
Genes (574): NPY1R FNTA OGA SLC1A3 CMA1 ASNS LPAR4 IL2 SLC15A2 CHIA KMT2A NMT1 HSP90AA1 NOS1 ST6GAL1 ODC1 EHMT1 PHF8 NPFFR1 ACOX1 AHCYL1 LGALS1 PPARA PRKCH KLK4 LTA4H CTBP2 LGALS9 GSTK1 PDCD4 GANC CDC25B MANBA MMEL1 SLC1A1 DPYD WDR5 RNPEP IDO1 CTRL MME GHSR PIN1 TPMT HSPA5 CA4 OGT GSR P2RY11 AMD1 OPRL1 CA7 FOLR2 DTYMK IMPDH1 LPAR6 PRSS3 KIF11 AANAT UBA7 GGH P2RY10 CELA1 KISS1R NADK F2RL1 TOP1 CASP8 POLD1 NOS2 SETD7 ALDH1B1 KLK1 EIF4E GPI GRM4 PTPRA FPGS CFB PPARG CPB1 MMP9 CPN1 FNTB OAT CASP3 SRM DNMT1 PTPN6 SIRT1 HSD17B1 GBA1 ACE ADH1A MMP17 PLEC UMPS CASP7 FPR1 CBX2 ALOX5 CCKAR KYNU ABCC1 GSTM1 PRSS8 P2RY4 VKORC1 ITGA2B ESR2 ACHE SIRT2 SMPD1 UBE2I PGGT1B SLC15A1 SLC19A1 MARS1 RAC1 NPEPPS ADSS2 P2RY12 HPRT1 F3 SLC7A5 MMP10 SLC22A6 ITPR3 OPRK1 PSMB3 TACR1 SLC1A5 RRM1 KMT5C MMP2 KIFC1 PDE3B SLC5A2 TYMP HDAC8 CHRM2 C2 HRH3 FASN DDAH1 SLC29A1 TYMS CDC25C GART NEU2 NPR1 CTSE CDC25A PGD TPI1 PLA2G2C SELL PSMB5 TK1 CTSB ABCD1 CTH NPY4R SPPL2A SETDB1 DPP7 BMP1 ENTPD1 ITGB3 LY96 CD69 FGB SI ACSL5 GABBR2 PPP5C TACR2 CASP14 HLA-DRB3 GAA UBA2 ADCY10 P2RX3 CBX6 SMYD2 CASP9 PSMA4 NT5E SLC5A1 CHRM3 AKR1B1 POLA1 IARS1 AVPR1A MB GRIA1 F2R HEXA CAPNS1 ENGASE AMY2A SLCO4C1 NMUR1 MMP13 PTGS2 CTSS MMP1 NEU4 GRB2 HMGCR CHAT CBX5 PCSK6 TAS1R1 PADI1 MSR1 CASP10 BHMT2 PCSK1 SLC28A2 HK2 FURIN IGF2R PYGL DLG4 TMPRSS6 PLCG1 GAPDH PSMB2 CASP1 GABRR1 PYGM CA12 MAGI3 GSTA2 GLB1 FOLH1 POLG MAG MAPKAPK2 PSMA5 EZH1 P2RY2 ITGA5 HPN AMPD1 CASP4 ADORA2B TPSAB1 ENPEP SQLE MC1R IL1B PSMA3 HRAS SLC28A3 CTSC AGL TK2 PARG AMDHD2 PNLIP FGF2 CDA ADORA1 GDA CAPN1 RNASE1 FUCA1 FGF1 TGM2 QRFPR KDM4E ITGA4 SOAT1 GABRQ ERAP2 PSMA1 CDK12 NAALAD2 PAH ITPR1 MLNR PRKACA BBOX1 FBP1 TPR CTSD GRIK3 NPPA CBX4 PEPD ERAP1 CA2 TTR PARP3 METAP2 GLA P2RY1 APEX1 GPR17 NRP1 ANPEP GRIK2 DCPS NPFFR2 PSMB7 LAP3 HPGDS CTSH SAE1 IMPDH2 FDFT1 MMP7 ADRB1 YARS1 TMPRSS15 ST3GAL1 PSMB6 RARS1 NPR3 RAB7A PADI4 ADCY5 PTPN9 CSK TPO ADRB2 CA13 OPRM1 CASP5 TPP2 GLO1 HRH4 PCSK7 ENPP1 SRC LPAR3 CPB2 CBX7 PSMA6 PTPN2 SLC5A11 PSMB11 CAPN2 ABAT DAO ICMT BACE1 PTGS1 TH PCSK5 SLC2A4 CTRC HMGB1 SLC5A4 PSMB4 SLC1A2 LPAR1 NRAS HLA-A KRAS HCAR2 SOAT2 NNMT TPH1 NTSR2 TMPRSS11D TNNI3 GGTA1 GRIA3 HPSE CA9 HEXB PTPRC QARS1 ACACB VEGFA GABBR1 GSTP1 TYR PRMT7 GLUD1 MGAM CDYL2 EDNRA PCSK2 GRIA2 GSTA1 SPSB2 BTN3A1 PSMA8 MAP3K7 HAGH B4GALT1 DOT1L CCND1 HTR1D CBX8 ADK ESR1 SMS PSMA7 CHRM1 ITGB7 MGMT MMP8 CYP51A1 SIRT5 PSMB1 TLR4 DNPH1 PRSS1 CASP6 GRM8 GJB2 CCNK PPID GGPS1 LNPEP DDOST FUT6 LHCGR GPR174 GRIK5 ENTPD2 HSPA1A MACROD2 CCNA2 SELP GRIA4 OPRD1 CTSL ATIC PNP ARG1 NOD1 MMP12 EHMT2 RNASEL PSMB9 P2RY6 PCNA PSMA2 KDM7A SUV39H1 P2RY14 MVD MNAT1 LGALS3 GRPR PTPN13 PAM CPA1 MMP3 PYGB PSMB8 C3AR1 KLK3 HARS1 MBOAT4 BHMT CDYL PNPO PAICS POLB EZH2 GNPAT REN ALDH1A2 PADI3 MC4R KEAP1 TLR2 P2RX4 ARG2 OTC HK1 PLG GRIK1 DNMT3B CPA3 ITGB8 LSS GRM6 F10 ADORA3 MDM4 CTSK TKT ITGAV SETD2 FOLR1 STAT3 ESRRB NOS3 HLCS SLC13A5 KDM5C TMIGD3 MTR KLK8 AMY1A TARS1 CARM1 PTPN1 HGFAC PRMT1 CCKBR INMT FCER2 CTRB1 IL2RA MTHFD2 XDH GFPT1 ITGB1 TRPM2 LGALS4 SLC22A8 TACR3 TNNC1 MACROD1 CA1 KLK5 PPM1B SLC6A11 QTRT1 ACE2 RAPGEF3 ALDH1A3 LPAR2 PGC SLC46A1 GCLC NMUR2 ST14 LDHB SIRT3 TAAR1 TNNT2 LGALS8 KLKB1 CTSG P2RX1 SORT1 ADORA2A CA14 UBA6 CDC42 ALDOA KDM2A GNAS ADA SULT1E1 GRK1 PLA2G5 ACLY CHRND PSMB10 IL6 HSP90B1 DNPEP ALB HSPA8 ECE1 GPR34 PADI2 AHCY NTSR1 DHFR XIAP RNASE2 P4HB

Column: Table3.xlsx-Sheet1-268_common_elements_in_Gut_targets_and_DEGs
Genes (268): CASP9 ESRRB SRM ADORA2A ARG1 UBA7 GSTP1 CCND1 ADORA2B TMPRSS11D KLK1 CFB DHFR HLCS DNPEP CDC25A MTR TPI1 PCSK5 PSMA5 P2RX1 KDM2A GSTK1 PEPD GNPAT SPSB2 GPR34 TPMT PSMB4 GGTA1 MGMT SIRT2 NT5E MAP3K7 UMPS WDR5 NOS2 KRAS PADI4 MMP3 CTSH CDK12 PSMB8 STAT3 CBX2 C2 HPSE EZH2 IL6 TACR3 BACE1 AMDHD2 APEX1 HEXB ERAP1 POLB FOLR2 ENGASE CASP3 PADI1 PSMA6 MMP8 MNAT1 POLD1 GLB1 XDH GGPS1 ODC1 FPGS GPI PTPRA ADK PLCG1 SAE1 AHCY RNASEL MMP13 NRP1 IDO1 GSTM1 VKORC1 BBOX1 FNTA LGALS9 PRSS8 NAALAD2 CMA1 NPY1R HEXA HMGCR FUCA1 MME CA14 PDE3B GAA MAPKAPK2 PRKCH LPAR1 CTSD FDFT1 ITGAV DNPH1 GLA SLC5A1 AMPD1 FPR1 SELL ITGB1 GDA PSMA1 ANPEP SPPL2A ITGA4 CPA3 DPP7 TRPM2 CTSL ACHE P2RY14 CTRL CTSB SLC29A1 GJB2 EZH1 DDOST ASNS P2RY10 SIRT3 SIRT1 SOAT2 LY96 F10 F3 MTHFD2 SLC1A1 OGT SLC1A3 PGGT1B POLA1 SIRT5 PNP HDAC8 LGALS8 EDNRA SLC15A2 PNPO EHMT2 CCKAR CASP1 MSR1 QTRT1 DNMT3B P2RX4 CBX5 SLC5A2 TKT SLC19A1 KDM7A SLC1A2 CASP8 NPR3 ADRB1 P2RY6 GCLC DCPS FGB LPAR2 CARM1 UBE2I GRIK5 GLO1 PPARG RAPGEF3 LGALS1 PHF8 GLUD1 ARG2 HSPA1A MBOAT4 DTYMK PTPN1 PTGS1 MMP17 NRAS MACROD1 IGF2R HK2 METAP2 GPR174 PTPRC LPAR6 SLC7A5 LDHB PCSK6 HPGDS PTPN2 ADORA3 PTGS2 RAC1 FGF1 TYR CDC42 INMT NOS3 MACROD2 CBX7 SLC46A1 CBX8 RRM1 TOP1 CHIA P2RY2 PLG NEU2 KLKB1 SLC28A3 GANC ENTPD1 HCAR2 CD69 SELP OPRL1 VEGFA SLC5A11 EIF4E CBX6 ECE1 SORT1 ACLY ENTPD2 SMPD1 B4GALT1 ENPP1 TLR2 ITPR3 KISS1R LPAR4 PRKACA NTSR1 NADK ITPR1 RAB7A SETD7 PSMB10 LSS TLR4 PRMT7 CASP4 ADCY10 TPSAB1 GRM4 CA13 ST3GAL1 ITGA5 PTPN13 AMD1 PSMA3 HLA-A ST14 CCKBR IL1B PYGB CTSC PPM1B TPP2 CASP6 NNMT TGM2

Column: Table4.xlsx-Supplementary_Table_4-Target
Genes (10): TLR4 CASP3 PTGS2 IL1B ARG1 TLR2 PTPRC IL6 PPARG STAT3
